Source: Rummagene, which extracts columns of genes from supplementary tables. Genes are given as human symbols even where the study used another organism, and not in the table's order.

Genes (61): ADAMTS1, ANG, ANGPT1, ANGPT2, AREG, ARTN, CCL2, CCL3, CD44, COL18A1, CSF2, CXCL16, CXCL8, DPP4, EDN1, EGF, ENG, F12, FGF1, FGF2, FGF4, FGF7, GDNF, HBEGF, HGF, IGFBP1, IGFBP2, IGFBP3, IL1B, INHBA, ITGA4, ITGA5, ITGB1, LEP, MMP8, MMP9, NRG1, PDGFA, PDGFB, PF4, PIGF, PLAU, PLG, PRL, PROK1, PSPN, PTX3, SELP, SERPINB5, SERPINE1, SERPINF1, TGFB1, THBS1, THBS2, THY1, TIMP1, TIMP4, TYMP, VASH1, VEGFA, VEGFC
Column: oncotarget-07-70750-s004.xlsx-Supp_Table_3-_Spreadsheet_1-Unnamed_2; oncotarget-07-70750-s004.xlsx-Supp_Table_3-_Spreadsheet_2-Unnamed_1; oncotarget-07-70750-s004.xlsx-Supp_Table_3-Spreadsheet_3-Unnamed_1

Genes (17): ADAMTS1, ANGPT1, ANGPT2, CCL2, CD44, CSF2, DPP4, EDN1, FGF1, IL1B, INHBA, ITGA5, ITGB1, PLG, SELP, SERPINB5, SERPINF1
Column: oncotarget-07-70750-s004.xlsx-Supp_Table_4-Spreadsheet_4-Unnamed_1

Paper: PMC5342587
